Paper: PMC9942972
Gene lists read by software from the paper's tables and supplementary files (Rummagene). Names were converted to human gene symbols, whatever the organism studied; row order is not kept.

Column: pone.0277786.s003.xls-Sheet1-Ensembl_ID; pone.0277786.s003.xls-Sheet1-Official_Name
Caption: data file. 1.7 Differentially expressed genes and top pathways. 1.8) Clustering analysis based on **S2 Table**  Differentially expressed genes and top pathways.(XLS)  Click here for additional data file
Genes (49): ADH1B, ANGPTL1, ASPA, ATP1A2, C7, CASQ2, CAVIN2, CBX2, CDCA3, CHRDL1, CHTF18, DES, ECRG4, FAM107A, FHL1, HJURP, HSPB6, HSPB7, IQGAP3, KIF18B, KIF20A, KRT17, LMOD1, LYVE1, MAMDC2, MAOB, MMP11, MYBL2, MYH11, OGN, PDK4, PGM5, PI16, PKMYT1, PLAC9, SCARA5, SCN7A, SKA3, SORBS1, SPP1, SYNPO2, TCEAL2, TEDC2, TMEM100, TMOD1, TPX2, TRIP13, TROAP, UBE2C
